Gene lists read by software from the paper's tables and supplementary files (Rummagene). Names were converted to human gene symbols, whatever the organism studied; row order is not kept.

Genes (7): CDH1 CSN2 PLA2G4A PLCG2 TUBG1 TWIST1 VIM
Column: jrd-63-325.nxml--Gene_name
Caption: Shiga, Japan. The oligonucleotide primers for qRT-PCR analysis were designed using the Primer3 program (**Table 1**)  Oligonucleotide primers used for quantitative real time PCRCDH1CSN2TWIST1VIMTGFΒ1PLA2G4APLCG2TUBG1

Paper: PMC5481636
